Source: Rummagene, which extracts columns of genes from supplementary tables. Genes are given as human symbols even where the study used another organism, and not in the table's order.

Genes (6): EHHADH, ACSM3, GAPDH, CYB5R2, DSCC1, SARDH
Column: KBIE_12_2000721.nxml--gene
Caption: fold change (logFC) < −1, only six downregulated DEGs were identified in DR samples (**Table 3**)  The downregulated DEGs in GSE53257ACSM3DSCC1SARDHVISACYB5R2EHHADH

Genes (6): SARDH, EHHADH, MAVS, DSCC1, CYB5R2, ACSM3
Column: KBIE_12_2000721.nxml--Gene_Symbol
Caption: fold change (logFC) < −1, only six downregulated DEGs were identified in DR samples (**Table 3**)  The downregulated DEGs in GSE53257ACSM3DSCC1SARDHVISACYB5R2EHHADH

Paper: PMC8810095
